Paper: PMC13293148
Source: Rummagene, which extracts columns of genes from supplementary tables. Genes are given as human symbols even where the study used another organism, and not in the table's order.

Column: v1.xml-Table-1-Target_Gene
Genes (14): ACTB AHNAK APOE AQP1 ATP13A2 BAG6 CD47 HSPA4 NUCB2 OCA2 SDC1 SLC12A2 TKT VASN
